Paper: PMC11102991
Source: Rummagene, which extracts columns of genes from supplementary tables. Genes are given as human symbols even where the study used another organism, and not in the table's order.

Column: Table1.XLSX-Sheet1-Target_Gene
Genes (94): HSPA5, FGL2, LIF, SCD, MEF2C, DNMT3A, UBE2Q1, ARID3A, IGF1R, MAP3K11, ADAMTSL2, PHC2, PEG3, FGF7, HDAC4, HIF1A, LPL, SPI1, ZBTB38, NOB1, LDLR, PSTPIP2, LYZ, TNF, CTSC, SRGN, ACTG1, BTN1A1, MAP3K8, IL18, LTF, IL10RB, ACSL5, IGF2BP2, BTG2, CKAP4, ARRDC4, PLPP3, TNFAIP8, MARCKS, IL10RA, VMP1, NR4A3, HMGB1, PLAU, ETS1, OLR1, LPIN1, POLR1F, INSIG1, CD36, AAK1, FASN, CXCL3, CLSTN1, STAT3, IL10, CCR1, DLC1, SSH2, SP1, TRAF3IP3, SLC30A4, FZD5, THBS1, SLC2A3, F13A1, CXCL8, SOCS3, TNFAIP2, CD55, BHLHE40, GPAM, DNMT3B, CCL20, CD69, CALR, ITGAV, TLR4, HSPA8, SDCBP, TFPI2, CD24, ADRB2, ARG2, IL15RA, BIRC3, FOS, ERRFI1, IL6, PCK1, LTV1, VCAM1, DNAJC12
